Paper: PMC12512315
Source: Rummagene, which extracts columns of genes from supplementary tables. Genes are given as human symbols even where the study used another organism, and not in the table's order.

Column: 40364_2025_843_MOESM4_ESM.xlsx-Sheet1-Table_S1_List_of_1021_cancer-related_genes
Genes (119): HOXA13 CSMD1 SLIT1 PAX7 ELN NTM BCL11A USP6 LRP5 OPCML CTCF MAGOH GKN2 GPC3 IMPG1 ARHGAP29 PLK1 BCOR CACNA1D SRC RHOH FGF23 PDK1 SLX4 CNTN5 NLRC3 DPYD MTHFR ARAF CHD3 NCOR2 TSHZ2 TPR PPP1R17 KDM3B RAD50 MSH3 AURKB MDM2 TGFBR1 MUTYH MSH2 KRAS MMP2 SOD2 CKS1B ERRFI1 NF2 CDKN2B EWSR1 H1-2 ETV6 EIF2AK3 TYR FANCD2 ZIC3 RPL22 FGFR1 NTRK1 EPHA5 DLC1 CYBA ATM LAMA2 FOXA1 CPS1 CD33 H2BC11 IGSF10 POLD1 TLR4 TAF1L EPPK1 BIRC2 SUCLG1 XPC CDC73 H3-3A PTGS1 SI DNMT3A RANBP2 BTLA ACTG1 ASXL2 PTPRK CYP3A5 NSD3 EMSY PDE4DIP PABPC1 ABL1 SBDS TSC2 FAP CBR1 ITK ABCA13 PMS2 PIK3R3 TMPRSS2 RET JAK1 SETDB1 PRKCB MEF2C ANKRD30A TCF4 FXR1 ALK RUNX1 GNAS AFF3 HSPA8 MYO3A TGFBR2 IDH1 FMR1 SRD5A2

Column: 40364_2025_843_MOESM4_ESM.xlsx-Sheet1-Unnamed_1
Genes (118): PBX1 PTPRO HSPD1 ESR1 POLE PABPC3 TYRP1 DMD AXIN1 PPP2R1A PRKCI AGO3 FOXL2 CSMD3 PIP5K1A FANCG NCSTN ANKRD30B DCC COL26A1 BCL2L11 CBR3 MMP11 HOXA3 MDM4 LRP1B SRGAP1 JAK2 KEL CASP8 GLB1L3 FYN MGA ING1 ABCB1 H1-3 RPTOR H3-5 LCP1 H2BC12 AFF4 NTRK3 GRIN2A PLXNA1 TPM3 VEGFA CACNA1E ITSN1 USP8 ABL2 EPHB2 MAML2 TMEM127 PPARG SCUBE2 LRP6 RASA1 MSH6 NOTCH1 EGFR ARID1A SDHA BLM TLX3 CYP19A1 EPS15 BCL11B SOS1 CTNNA1 CLCC1 BIRC3 CREB3L1 ZNF217 ATIC FGF3 PTGS2 IDH2 STAG2 XRCC1 BUB1 SIN3A RAD51 RHEB ACTG2 FASLG MYC PHF6 CHD4 TRAF5 NOD1 FN1 PDGFB EZR NAP1L1 TGFBR3 BRCA1 SF1 TAL1 SMAD2 KMT2C DRGX SUCLG2 OR11G2 ADGRA2 TCL1A RHOT1 CNTNAP1 FGFR2 TSHZ3 CDKN2C SLIT2 NTRK2 CDH1 WIPF1 IKBKE CD5L ARHGAP35 MTRR

Column: 40364_2025_843_MOESM4_ESM.xlsx-Sheet1-Unnamed_2
Genes (116): PC SMAD3 IKZF1 RAD51B YBX1 GLI1 U2AF1 MAML3 VDAC2 LRRC7 BRAF ACVR2A ABCC1 DTX1 RAF1 PLXNB2 PKD1L2 INHBA NAV3 CLDN18 RASGRP1 NOS3 AHNAK MUC5B JAK3 VHL ACVR1B CNTNAP5 KIF5B HSPH1 H2BC17 CDA RIT1 SRGAP3 FGF4 CSNK1A1 SULT1A1 LEF1 RSPO2 ARID4B SOX10 CYP1B1 PALB2 MIB1 ERBIN SDHAF2 CDK12 NDRG1 STAT3 PTK2 SMAD4 MPL FOXP1 EXT1 ARID1B KNSTRN PTPRT DDX3X ATP12A H1-4 NOTCH2 ELAC2 TTF1 TGM2 FZD1 EIF3A MN1 PIK3CA LRTM3 TMEM132D PDILT HCLS1 ANKRD36B HOXA9 WNK1 DNAH6 CADM2 TMPRSS2 PPP6C MYCL JARID2 SEC31A TBL1XR1 SF3A1 AXIN2 OR2T4 FGFR3 TRERF1 CHD6 PRKDC F8 SLC16A1 POT1 FGFR1 GPX1 RHOA MAP2K1 CBFB BCL2A1 PAG1 MED12 IFNG EPHB6 EPC1 TCP11 HDAC1 BRCA2 FAT3 NUMA1 BMPR2 ZNF384 CEBPA BMPR1A CTNNB1 FANCM FNDC4

Column: 40364_2025_843_MOESM4_ESM.xlsx-Sheet1-Unnamed_3
Genes (119): EME2 CUL3 MYB POLQ WT1 PRAM1 THBS1 VEZF1 CAMTA1 CBL SOX17 TBX15 AKAP9 UBE2D2 PMS1 BRCA1 FGFR2 MAP3K13 FUBP1 FAS NUP107 CCNA1 CDK4 CSNK1G3 BRAF NCOA4 IKZF2 YY1AP1 COL1A1 ACVRL1 CHEK1 MRE11 EXT2 TEC HCN1 ABCC11 STK11 SRSF2 INPP4A ATP11B SF3A3 PAX5 RET CHD8 HDAC4 DUSP22 SDHB MYCN TRIM24 MNDA AXL FGF6 FOXA2 PTPN13 EPHA1 CILK1 SMC1A CDH11 ERBB2 HOXC13 PAK1 H3C2 FAM131B NEB WNT5A BCL2L11 TNN CLP1 PIK3CB NQO1 NOTCH3 FGFR4 PKHD1 FAT4 TTL NBPF1 MAP2K2 RBL1 RNF213 GRB7 KALRN GLI2 DNAJC11 MEN1 KDM5A SMARCA4 H2AC6 MIOS ARID2 RICTOR RSPO3 SEMA3A KLB APEX1 SUZ12 EIF4G3 PCDH18 OR4A15 ZNF521 CRLF2 PPM1D AKT1 ARNT BNC2 TNFAIP3 PER1 PRRX1 CYP1A1 G3BP1 SLC1A2 NUTM1 DDX5 MLH1 LRRK2 PTPRU ERCC2 RAD51C IFNGR1 LGALS8

Column: 40364_2025_843_MOESM4_ESM.xlsx-Sheet1-Unnamed_4
Genes (119): SDHC MS4A1 FAT1 ESR2 NOTCH4 VIM CCNB3 CDK6 FOXO3 SF3B1 UBR5 MET CLSPN SPEN TBX22 LIFR APOBEC3B PBRM1 CRNKL1 EP300 TNPO1 PAK3 WSCD2 IGF1R GLI3 ASXL1 FCGR1A BRCA1 CHEK2 POLR2B ZNF638 MNX1 RAB35 H4C9 ATP1A1 PMS2 EPHA4 RAD51D NFATC4 MAPK3 SMC1B RECQL4 SUFU FGFR3 DYSF AKT2 CDH18 TENM3 ALB C1QA SMARCB1 IKZF3 GAB2 CYLD CYP2A13 BCL3 HOXD11 PRKAR1A ERBB3 MYBL2 MLH3 HGF ADAM29 TRIM58 PGR PRDM1 CCND1 RUNX1T1 H2AC11 OR4C6 ROBO1 THBS2 PLAC8 NCAM2 FAM135B INPP5D SVEP1 PTPN2 COL2A1 HDAC9 SRSF7 LYN CAPN7 NUP210 CSNK2A1 ZBTB16 RINT1 IFITM1 GRM3 BPTF NOTCH2 PCLO DNM2 MKI67 TUBA3C ASCL4 MAP2K4 KDM5C EZH2 CHD9 FKBP5 XPO1 SLC22A16 KAT6A ELF1 MYD88 SEMA3E BRD4 PIK3CG B2M ROS1 DEK NR1I2 TOP1 ABCC2 G3BP2 PRX FH KLF4

Column: 40364_2025_843_MOESM4_ESM.xlsx-Sheet1-Unnamed_5
Genes (116): IL1RAPL1 PIK3R1 AMER1 ROBO2 BRCA2 SSX1 CYP2C19 CDK8 IL7R RSPO2 PLAG1 DAXX CLTC CARD11 CHFR MYH10 BCL9 RNASEL NPM1 POM121 CCND2 TOP2B NFE2L2 WWOX ZNF750 LZTS1 COL5A1 CCT3 NBN AMOT CIC INPPL1 TRIO PTPRB MAP3K1 CDH23 SYNCRIP SDHD RAC1 ATM KDM6A NCF2 SMARCE1 ERBB4 NR2F2 FLCN FAT2 CTLA4 MRTFA CD74 GMPS PCSK6 PRKN PSG2 BAP1 ETS1 HECW1 ARAP3 C1S DNMT1 NTRK1 PCK1 H2AC16 PHF1 EBF1 FLG SMURF2 GALNT12 KLHL6 KAT6B AKT3 HOXD13 ATP2B3 HLF SYK HNF1A TUBB3 SLC67A1 THRAP3 ADAMTS5 IFITM3 EPHA7 ADGRL2 ASH1L ELOC GSK3B PTCH1 TOP2A KIF5B TERT MPO PRDM16 ABCG2 RUNX2 FOXQ1 MCC BRD2 DHX35 MITF GABRA6 EPAS1 RAF1 CRTC1 ELF3 UGT1A1 SPOP SFPQ MSH2 OR5L2 FCGR2B SEMA6A REL NUP98 ZC3H11A WASF3 XRCC2

Column: 40364_2025_843_MOESM4_ESM.xlsx-Sheet1-Unnamed_6
Genes (116): OR6F1 HOXB13 ZNF804B KCNJ5 SERPINB3 SERP2 LPP FLT1 INPP4B TCERG1 TP53 FLI1 OBSCN MACF1 NCOR1 ROBO3 FBXW7 PSIP1 PDCD1LG2 SGCZ H2AC17 ETV1 IRF4 EGFR SMO TP53BP1 TRPC5 TBX3 ALK GATA2 NUTM2A NCF4 PIK3C2A SYNE1 CCND3 GATA3 C3orf70 COL5A2 DDR1 MYH11 CTNNA2 PTPRD ASMTL POM121L12 EPCAM HMCN1 WDR90 PTCH2 IGF2 NFE2L3 BRD4 ERCC1 ABRAXAS1 CNOT3 CASP1 TFDP1 MAPK1 TUSC3 CHI3L1 SPRR3 PARP1 WWP1 XRCC3 NR4A2 ECT2L CCT5 UMPS SNCAIP EPHB1 KIT BCLAF1 HERC2 PLCB1 ADCY1 DHX9 GSTM5 HSD3B1 ARFGEF1 STAG1 RNF43 PREX2 KDR ANGPT1 ACACA BAZ2B BARD1 CDK13 GNA12 MCM3 SLC34A2 MSH4 SLC22A2 DOCK2 ZFP36L1 RELN PIK3R2 FRG1 TJP1 ATR CYP2C8 KLK1 NRAS MSH3 CREBBP CRYBG3 RAC2 BRD3 PCSK7 CDKN1A FCRL4 IL21R ELF4 MLH1 RARA RXRA NTRK2

Column: 40364_2025_843_MOESM4_ESM.xlsx-Sheet1-Unnamed_7
Genes (116): BRIP1 ATRX FRMPD4 PASK ANK3 WWP2 ZNF814 CDKN1B TENT5C RAD21 IL6 PRF1 SERPINB4 AFF1 KRTAP5-5 P2RY8 SPSB4 TP73 ROS1 MAML2 NDUFA13 POTEG SLC22A3 ASPM LSMEM1 KCNQ2 SNTG1 MLH3 CHN1 GNA13 CSF1 HEY1 PTPRF BCL2 BRSK1 HRAS PDCD1 CASQ2 TLE1 PSMB1 PIK3C2B UPF3B LRP2 MSN TFDP2 CCNE1 ELL ETV5 TCF12 EEF1A1 TRRAP PMS1 STAT1 SOX2 DIAPH1 IGF2R CCT6B FANCA ZFP36L2 MYH14 FLT3 RFC1 NIN PDGFRA NSD1 NCK1 MDH2 GSTP1 MAD1L1 ZFHX3 TXNIP IRF6 FGF10 CNOT4 ARFGEF2 KEAP1 APC EML4 ROCK1 SERPINA7 MSH6 TERT EPHB4 RYR1 BCORL1 CHD1 HNRNPDL COL5A3 DOCK7 RB1 TCF7L2 GFRAL ACIN1 NTRK3 DDR2 PTEN OGDH EPHA2 WDTC1 HSD3B2 ERCC3 CRKL PLCG1 FCGR2A GNA11 TP63 MAX CTNND1 IRF2 FLNC CYP2D6 TAF1 SH3PXD2A BBS9 MLLT3 NRP2

Column: 40364_2025_843_MOESM4_ESM.xlsx-Sheet1-Unnamed_8
Genes (114): USH2A PMS2 TPM3 RPGR SPTA1 PDGFRB MLLT6 CUX1 PLCG2 AFF2 L3MBTL1 CSF3R CSF1R COPS2 IL6ST ARHGAP26 OMD ETV6 DOT1L TET2 GNAQ SETBP1 NKX3-1 MECOM SHH MAGI2 RBM10 HSP90AB1 ERG TSC1 TAF15 MSR1 HOXA11 PSMB5 PRKAA1 MCL1 TLL2 ANKRD27 CNTN1 FANCC DIS3L2 AR ITGB3 SOX9 FGF14 XBP1 H2BC5 ELMO1 SLCO1B3 BCR IGLL5 DICER1 CYP3A4 NF1 ASTN1 KIT SETD2 STAT5A BCL2L1 PDGFRA C8orf34 TCF3 EGR3 BRINP3 PAX3 GIGYF1 PIK3C2G NTHL1 MYH9 RGS3 NCOA2 TFE3 ZFPM2 ACTB RYR2 HSP90AA1 IRS2 SNX29 CIITA POU2AF1 RAD54B FUS MTOR EPOR TYMS NRXN1 GUSB CD274 PTPRJ AURKA PTPN11 GNG2 TSHR CHD1L CDKN2A PDCD11 BCAS1 BTK MET KMT2A HIP1 CD22 P4HB KDM2B NSD2 EPHA3 FMN2 ZMAT3 LRP4 FLT4 BRWD1 CBLB FCGR3A RPS6KB1
